Source: Rummagene, which extracts columns of genes from supplementary tables. Genes are given as human symbols even where the study used another organism, and not in the table's order.

Genes (8): CCL19 CCL5 CCR7 CXCL10 CXCL13 CCL8 CCL4 CXCL3
Column: main.nxml-Table_2-Chemokine

Paper: PMC11963153
